Gene lists read by software from the paper's tables and supplementary files (Rummagene). Names were converted to human gene symbols, whatever the organism studied; row order is not kept.

Genes (14): CRYZ, MAPT, AR, CA12, CYP1A2, ADORA1, PTPN2, ALOX15B, MBNL2, TDP1, CYP19A1, FGF1, PTPN1, AKR1B10
Column: Table_2.xls-Sheet1-Unnamed_2
Caption: were obtained after deletion of duplicates; raw data and final results were shown in **Tables S2**  Click here for additional data file

Genes (14): MBNL3, HSD17B2, PTPN1, EGFR, PTPN2, FGF2, ALOX5, MAOA, XDH, ADORA3, TDP1, POLB, ABCB1, ESR1
Column: Table_2.xls-Sheet1-Unnamed_3
Caption: were obtained after deletion of duplicates; raw data and final results were shown in **Tables S2**  Click here for additional data file

Genes (16): ALOX5, CYP1B1, CYP19A1, MAPT, ALOX15, AKR1B1, HSD11B1, FYN, DYRK1A, VEGFA, MAOB, PTPN2, ALOX12, ESR2, HSD11B2, CA1
Column: Table_2.xls-Sheet1-Unnamed_4
Caption: were obtained after deletion of duplicates; raw data and final results were shown in **Tables S2**  Click here for additional data file

Genes (17): ALOX15B, HPSE, FLT1, HSD17B1, ALOX5, ESR1, CYP19A1, CYP1A1, PLA2G1B, ALOX12, AKR1B15, CA2, ABCG2, YES1, HSD11B1L, HMGCR, GFER
Column: Table_2.xls-Sheet1-Unnamed_5
Caption: were obtained after deletion of duplicates; raw data and final results were shown in **Tables S2**  Click here for additional data file

Genes (17): ALOX15B, MAPT, ALOXE3, CYP51A1, TDP1, PTPN1, FGR, ALOX12B, FLT4, AKR1B1, AOX1, GSK3B, PLA2G1B, CBR1, ESR2, HPSE2, AKR1A1
Column: Table_2.xls-Sheet1-Unnamed_6
Caption: were obtained after deletion of duplicates; raw data and final results were shown in **Tables S2**  Click here for additional data file

Genes (15): ALOX15, PTPN2, ERBB2, NR1H2, KDR, CHRM1, PLG, GSK3A, MAPT, POLB, ALOX12B, TDP1, CBR3, SRC, AKR1E2
Column: Table_2.xls-Sheet1-Unnamed_7
Caption: were obtained after deletion of duplicates; raw data and final results were shown in **Tables S2**  Click here for additional data file

Genes (16): FRK, AKR1B1, TDP1, NOX4, ESR1, ALOX5, FLT1, CYP19A1, NR1H3, FYN, AKR1B10, CHRM2, MPO, ALOXE3, ALOX12, ADORA3
Column: Table_2.xls-Sheet1-Unnamed_8
Caption: were obtained after deletion of duplicates; raw data and final results were shown in **Tables S2**  Click here for additional data file

Genes (17): ALOX15, PTGS1, FLT4, AKR1B15, ESR2, AKR1B1, CHRM4, MAPT, LPA, ABCC1, YES1, CRYZ, CYP17A1, CYP1A2, ALOX12B, MET, CYP19A1
Column: Table_2.xls-Sheet1-Unnamed_9
Caption: were obtained after deletion of duplicates; raw data and final results were shown in **Tables S2**  Click here for additional data file

Genes (18): PTGS2, ALOXE3, ADORA2A, FGR, ALOX15B, HSD11B1, AHR, FGFR1, EGFR, CHRM5, LDLR, AKR1B10, ADORA1, CDK1, ALOX12, AKR1B15, DYRK1A, KDR
Column: Table_2.xls-Sheet1-Unnamed_10
Caption: were obtained after deletion of duplicates; raw data and final results were shown in **Tables S2**  Click here for additional data file

Genes (18): AKR1B10, ERBB2, HSD11B1L, AKR1A1, ALOX5, GRM5, VLDLR, CHRM3, HSD17B2, F10, CA3, ESR1, MAPT, SRC, NOX4, ALOX15B, FGFR2, MBNL1
Column: Table_2.xls-Sheet1-Unnamed_11
Caption: were obtained after deletion of duplicates; raw data and final results were shown in **Tables S2**  Click here for additional data file

Genes (18): F9, ERBB3, ALOX15, FGFR4, ESR2, AKR1A1, MAPK10, MBNL2, LRP8, AKR1E2, MET, ALOX12B, FLT1, NR1H4, ADRA1D, PRSS1, AKR1B1, XDH
Column: Table_2.xls-Sheet1-Unnamed_12
Caption: were obtained after deletion of duplicates; raw data and final results were shown in **Tables S2**  Click here for additional data file

Genes (18): ALOXE3, AKR1E2, MAPK14, PLA2G1B, CDC25A, FGFR3, MMP2, DYRK1A, MBNL3, AKR1B15, ALOX12, SREBF2, F7, CYP19A1, ADRA1A, FLT4, PTPN1, ERBB4
Column: Table_2.xls-Sheet1-Unnamed_13
Caption: were obtained after deletion of duplicates; raw data and final results were shown in **Tables S2**  Click here for additional data file

Genes (17): ADRA1B, ALOXE3, SREBF1, ALOX15B, ADORA1, TDP1, KDR, CYP1B1, MMP3, CDC25B, PTPRF, FYN, HSP90AA1, MAPK8, MCL1, PTPN2, ABCC1
Column: Table_2.xls-Sheet1-Unnamed_14
Caption: were obtained after deletion of duplicates; raw data and final results were shown in **Tables S2**  Click here for additional data file

Genes (16): MAPK9, ADORA2A, ALOX12B, ALOX5, FRK, YES1, ABCC3, NOX4, MAPT, HSP90AB1, ESR1, TOP2A, ACP1, CYP19A1, CDK1, HSD17B1
Column: Table_2.xls-Sheet1-Unnamed_15
Caption: were obtained after deletion of duplicates; raw data and final results were shown in **Tables S2**  Click here for additional data file

Genes (16): HSP90B1, PTPRD, EGFR, ALOX15, ABCC2, MET, TDP1, DYRK1A, TOP2B, MBNL1, RDH8, FGR, CDK4, ESR2, CYP19A1, MAPT
Column: Table_2.xls-Sheet1-Unnamed_16
Caption: were obtained after deletion of duplicates; raw data and final results were shown in **Tables S2**  Click here for additional data file

Genes (5): AR, NCOA2, RXRA, PTGS1, KDR
Column: Table_2.xls-Sheet1-Unnamed_18
Caption: were obtained after deletion of duplicates; raw data and final results were shown in **Tables S2**  Click here for additional data file

Genes (7): PPARG, CHRM3, DRD1, AR, MET, ESR1, CHRM1
Column: Table_2.xls-Sheet1-Unnamed_19
Caption: were obtained after deletion of duplicates; raw data and final results were shown in **Tables S2**  Click here for additional data file

Genes (8): SCN5A, PPARG, CHRM1, ESR1, CHRM3, PRSS1, AR, PTGS2
Column: Table_2.xls-Sheet1-Unnamed_20
Caption: were obtained after deletion of duplicates; raw data and final results were shown in **Tables S2**  Click here for additional data file

Genes (7): GABRA2, ESR1, PTGS2, KCNMA1, PPARG, AR, KCNH2
Column: Table_2.xls-Sheet1-Unnamed_21
Caption: were obtained after deletion of duplicates; raw data and final results were shown in **Tables S2**  Click here for additional data file

Genes (8): SCN5A, CHRM1, GABRA3, PIK3CG, PTGS2, PPARG, PTGS1, ESR2
Column: Table_2.xls-Sheet1-Unnamed_22
Caption: were obtained after deletion of duplicates; raw data and final results were shown in **Tables S2**  Click here for additional data file

Genes (9): PTPN1, RXRA, NCOA2, TOP2A, DPP4, PTGS2, CHRM2, PIK3CG, SCN5A
Column: Table_2.xls-Sheet1-Unnamed_23
Caption: were obtained after deletion of duplicates; raw data and final results were shown in **Tables S2**  Click here for additional data file

Genes (9): DPP4, NCOA2, AR, ADRA1B, PDE3A, RXRA, ESR2, HTR3A, PTGS2
Column: Table_2.xls-Sheet1-Unnamed_24
Caption: were obtained after deletion of duplicates; raw data and final results were shown in **Tables S2**  Click here for additional data file

Genes (8): GABRA1, DPP4, RXRA, NOS3, PRSS1, ESR2, PDE3A, ADRB1
Column: Table_2.xls-Sheet1-Unnamed_25
Caption: were obtained after deletion of duplicates; raw data and final results were shown in **Tables S2**  Click here for additional data file

Genes (8): SCN5A, ADRA1A, TOP2A, ACHE, PRSS1, CHEK1, HTR3A, GRIA2
Column: Table_2.xls-Sheet1-Unnamed_26
Caption: were obtained after deletion of duplicates; raw data and final results were shown in **Tables S2**  Click here for additional data file

Genes (9): PPARG, ADRA1B, GABRA6, MAPK14, GSK3B, PRSS1, SLC6A3, PGR, KCNH2
Column: Table_2.xls-Sheet1-Unnamed_27
Caption: were obtained after deletion of duplicates; raw data and final results were shown in **Tables S2**  Click here for additional data file

Genes (7): ADRB2, GSK3B, GABRA5, F10, CHRM1, RXRA, SCN5A
Column: Table_2.xls-Sheet1-Unnamed_28
Caption: were obtained after deletion of duplicates; raw data and final results were shown in **Tables S2**  Click here for additional data file

Genes (7): NOS3, CHRM5, CDK2, SLC6A4, F10, ADRA1D, ACHE
Column: Table_2.xls-Sheet1-Unnamed_29
Caption: were obtained after deletion of duplicates; raw data and final results were shown in **Tables S2**  Click here for additional data file

Genes (9): PTGS2, GABRA1, ESR2, GABRA2, PIK3CG, ADRB2, ADH1B, CDK2, PDE3A
Column: Table_2.xls-Sheet1-Unnamed_30
Caption: were obtained after deletion of duplicates; raw data and final results were shown in **Tables S2**  Click here for additional data file

Genes (8): CHEK1, MMP3, DPP4, NOS3, ADRA1B, ADH1C, PRSS1, ACHE
Column: Table_2.xls-Sheet1-Unnamed_31
Caption: were obtained after deletion of duplicates; raw data and final results were shown in **Tables S2**  Click here for additional data file

Genes (7): ADRA2C, F7, PRSS1, ADRB2, SLC6A2, MAPK14, PIM1
Column: Table_2.xls-Sheet1-Unnamed_32
Caption: were obtained after deletion of duplicates; raw data and final results were shown in **Tables S2**  Click here for additional data file

Genes (7): NOS3, CCNA2, GSK3B, ADRA1D, PRSS1, CHRM4, CHRM2
Column: Table_2.xls-Sheet1-Unnamed_33
Caption: were obtained after deletion of duplicates; raw data and final results were shown in **Tables S2**  Click here for additional data file

Genes (8): CAMKK2, PYGM, CDK2, OPRD1, NCOA1, GABRA1, SCN5A, ACHE
Column: Table_2.xls-Sheet1-Unnamed_35
Caption: were obtained after deletion of duplicates; raw data and final results were shown in **Tables S2**  Click here for additional data file

Genes (9): TOP2A, PRSS1, CHRM4, ADRB2, PTGS2, PPARD, PDE3A, GABRA1, MAOB
Column: Table_2.xls-Sheet1-Unnamed_36
Caption: were obtained after deletion of duplicates; raw data and final results were shown in **Tables S2**  Click here for additional data file

Genes (6): MAOB, NCOA2, CHEK1, HTR2A, F7, RARA
Column: Table_2.xls-Sheet1-Unnamed_37
Caption: were obtained after deletion of duplicates; raw data and final results were shown in **Tables S2**  Click here for additional data file

Genes (5): TNF, BCL2, JUN, GABRA1, ADRA1D
Column: Table_2.xls-Sheet1-Unnamed_43
Caption: were obtained after deletion of duplicates; raw data and final results were shown in **Tables S2**  Click here for additional data file

Genes (5): JUN, MAOB, PPARG, BCL2L1, SLC6A4
Column: Table_2.xls-Sheet1-Unnamed_44
Caption: were obtained after deletion of duplicates; raw data and final results were shown in **Tables S2**  Click here for additional data file

Genes (5): FOS, IL4, ESR2, GRIA2, AHSA1
Column: Table_2.xls-Sheet1-Unnamed_45
Caption: were obtained after deletion of duplicates; raw data and final results were shown in **Tables S2**  Click here for additional data file

Genes (5): CASP3, GABRA1, CDKN1A, RELA, SIRT1
Column: Table_2.xls-Sheet1-Unnamed_46
Caption: were obtained after deletion of duplicates; raw data and final results were shown in **Tables S2**  Click here for additional data file

Genes (5): MAPK8, XDH, DPP4, ATP5F1B, EIF6
Column: Table_2.xls-Sheet1-Unnamed_47
Caption: were obtained after deletion of duplicates; raw data and final results were shown in **Tables S2**  Click here for additional data file

Genes (5): BAX, MAPK14, NCF1, MT-ND6, XDH
Column: Table_2.xls-Sheet1-Unnamed_48
Caption: were obtained after deletion of duplicates; raw data and final results were shown in **Tables S2**  Click here for additional data file

Genes (15): SRC, MAPK1, BCL2, VEGFA, JUN, MYC, TP53, ESR1, PIK3CG, TNF, AKT1, EGFR, EGF, FOS, IL6
Column: fphar-10-01171.nxml--Gene
Caption: the median degree, and 15 key genes based on this value were obtained ( **Table 1**)  Key genes obtained by topological attribute analysisTP53AKT1SRCJUNVEGFAIL6PIK3CGMAPK1MYCTNFESR1EGFEGFRBCL2FOS

Paper: PMC6802460
